Gene lists read by software from the paper's tables and supplementary files (Rummagene). Names were converted to human gene symbols, whatever the organism studied; row order is not kept.

Genes (20): ASPM, AURKA, BIRC5, BUB1, BUB1B, CCNB1, CCNB2, CDK1, CENPF, DLGAP5, HMMR, MAD2L1, MELK, NEK2, NUSAP1, PBK, RRM2, TOP2A, TTK, ZWINT
Column: medi-103-e40134.nxml-Table_3-A_Up-regulated; medi-103-e40134.nxml-Table_3-Unnamed_6

Genes (10): CYP1A2, CYP2B6, CYP2C8, CYP2C9, CYP2E1, CYP3A4, NR1I2, SLC10A1, SLC22A1, SLCO1B3
Column: medi-103-e40134.nxml-Table_3-Unnamed_3

Paper: PMC11521037
